Paper: PMC11033207
Gene lists read by software from the paper's tables and supplementary files (Rummagene). Names were converted to human gene symbols, whatever the organism studied; row order is not kept.

Column: main.nxml-Table_1-Abbreviation
Genes (18): CYBB, DAO, DDO, DUOX1, DUOX2, IL4I1, LOX, MT-CO1, MT-CO2, NOX1, NOX3, NOX4, NOX5, QSOX1, QSOX2, SMOX, SUOX, XDH
